Gene lists read by software from the paper's tables and supplementary files (Rummagene). Names were converted to human gene symbols, whatever the organism studied; row order is not kept.

Genes (20): SOX2 ABCC10 NANOG ABCB1 ATP7A SLC28A1 SLC29A2 SLC29A4 SLC29A3 ATP7B MYC ABCG2 SLC29A1 KLF4 ABCC1 HPRT1 GCLC SLC28A3 CXCR4 ABCC5
Column: main.nxml-Table_1-Gene_ID

Paper: PMC12703165
